Source: Rummagene, which extracts columns of genes from supplementary tables. Genes are given as human symbols even where the study used another organism, and not in the table's order.

Genes (235): AARS1, ABCE1, ACAA1, ACAD9, ACSS1, ACTA2, ACTBL2, ADD2, ADH1B, ADI1, AFM, AHSA1, AIMP1, AK1, AKAP12, AKR1B1, AKR1C2, ALDH1A1, ALDH1A2, ANXA5, ANXA6, APCS, AQP1, ARF4, ARHGDIA, ARPC1A, ART3, ASPN, ATAD3A, ATL2, ATP1A2, ATP5F1D, AZU1, B2M, BASP1, BCKDK, BGN, BICC1, BOLA2, BPI, C4B, C5, CAPNS1, CARM1, CARS2, CASP14, CAVIN4, CCS, CD47, CDS2, CFHR2, CFL2, CILP, CKB, CLU, CNTFR, COL15A1, CRTAC1, CSRP3, CTNNB1, CUL1, CUL2, CUTC, CYBRD1, DBT, DCD, DDAH2, DDX6, DMAC1, DMTN, ECHDC2, ELAVL1, ENO2, ENO3, ERH, ERP44, F13A1, FBLN5, FGA, FGB, FGG, FLNA, FMOD, FTO, GAPDH, GDI1, GGACT, GGT5, GMPPB, GMPR, GNB1, GPD1, GPD1L, GRB2, GSTM2, GSTT1, GYPA, H1-0, H2AC14, HAGH, HLA-A, HLA-B, HSD17B12, HSPA1B, HSPA6, HSPE1, IGFN1, ISYNA1, ITGA2B, ITGB3, JUP, KLHL41, KRT1, KRT2, LCN2, LCP1, LDHD, LGALS3, LNPEP, LRRC20, LTA4H, LYPLA2, MCAM, MCCC2, MICOS13, MPC1, MPO, MPP1, MRPL44, MT-ND2, MYADM, MYH15, MYH6, MYL4, MYOC, MYPN, NAMPT, NDUFA1, NIPSNAP2, NLRX1, NOS2, NPEPPS, NQO1, NRAP, NSF, NTMT1, NUBP2, NUCB1, NUDT16, NUDT3, NUP93, OPLAH, PALM, PARK7, PCBP2, PEBP1, PEPD, PFKFB1, PFKFB2, PFN2, PGAM1, PGAM2, PGK1, PGLS, PGM1, PGPEP1, PHKA1, PHKG1, PIP, PITHD1, PKM, PLIN2, PLN, PPIH, PPT1, PROS1, PRPSAP2, PRTN3, PRUNE1, PRXL2A, PSMA3, PSMB1, PSMD13, PTBP1, PTGIS, PTGR3, PUDP, QDPR, RHOA, RPS16, RPS18, RPS21, RTCA, S100A7, S100A8, S100A9, SAA1, SAMHD1, SARS2, SBSN, SCFD1, SERBP1, SERPINB1, SERPINB3, SERPINB6, SLC20A2, SNCA, SNRPE, SNRPN, SORD, SRSF3, SRSF7, STARD7, STAT3, STT3B, STX7, TARDBP, THAP4, TMEM198, TPD52L2, TPI1, TTR, TUBA1A, TUBB1, TXNDC5, TXNRD1, UBE2I, UBE3A, UCHL5, UGP2, USP13, USP9X, VGF, YWHAG, ZNF587B
Column: JCSM-10-323-s003.xlsx-Feuil1-Unnamed_2
Caption: in the LC and HD groups, we finally selected 238 proteins (Supporting Information, Table **S3**)  Table S3. Protein with VIP > 1 and increased or decreased both in LC and HD patients  Click here for additional data file

Paper: PMC6463476
